Paper: PMC4673292
Source: Rummagene, which extracts columns of genes from supplementary tables. Genes are given as human symbols even where the study used another organism, and not in the table's order.

Column: oncotarget-06-21636-s003.xlsx-Table_S3-Table_S3_Relationship_between_gene_expression_and_clinical_response_to_sorafenib; oncotarget-06-21636-s004.xlsx-Table_S4-Table_S4_Relationship_between_gene_expression_and_PFS
Caption: No other significant associations were observed between the gene expression levels and the PFS (**Supplementary Table S3**)
Genes (50): ALK, ANGPT2, AREG, BTC, CSF1R, CSF3, CXCL8, EGF, EGFR, ERBB2, ERBB3, ERBB4, EREG, FGF1, FGF2, FGF3, FGF4, FGFR1, FGFR2, FGFR3, FGFR4, FLT1, FLT3, FLT4, FST, HBEGF, HGF, IGF1, IGF1R, IGF2, KDR, KIT, LEP, MERTK, MET, MST1R, NGF, NRG1, PDGFA, PDGFB, PDGFRA, PDGFRB, PECAM1, PIGF, RET, ROS1, TEK, TGFA, TYRO3, VEGFA

Column: oncotarget-06-21636-s002.xlsx-Table_S2-Unnamed_1
Caption: mutations in 1 each (2.2%) (Figure 1B). All the mutational statuses are shown in **Supplementary Table S2**
Genes (13): APC, CSF1R, CTNNB1, ERBB2, FGFR2, FLT3, GNAQ, KRAS, NRAS, PIK3CA, PTPN11, SMARCB1, TP53

Column: oncotarget-06-21636-s005.xlsx-Table_S5-Table_S5_Gene_list
Caption: Technologies according to the manufacturer's instructions. The genes for DNA sequencing are listed in **Supplementary Table S5**
Genes (40): ABL1, AKT1, ALK, APC, ATM, BRAF, CDH1, CDKN2A, EGFR, ERBB2, ERBB4, EZH2, FBXW7, FGFR1, FGFR2, FGFR3, GNAQ, GNAS, HNF1A, HRAS, IDH1, IDH2, JAK2, JAK3, KRAS, MET, MLH1, MPL, NOTCH1, NPM1, NRAS, PDGFRA, PTPN11, RB1, RET, SMAD4, SMARCB1, SMO, SRC, STK11

Column: oncotarget-06-21636-s005.xlsx-Table_S5-Unnamed_1
Caption: Technologies according to the manufacturer's instructions. The genes for DNA sequencing are listed in **Supplementary Table S5**
Genes (40): ALK, ANGPT2, AREG, BTC, CSF1R, CSF3, EGF, EGFR, ERBB4, EREG, FGF1, FGF2, FGF3, FGF4, FGFR1, FGFR2, FLT1, FLT3, FLT4, FST, HBEGF, HGF, IGF1, IGF1R, KDR, KIT, LEP, MERTK, MET, MST1R, NGF, NRG1, PDGFRA, PDGFRB, PIGF, RET, ROS1, TEK, TGFA, TYRO3
